Paper: PMC12771653
Gene lists read by software from the paper's tables and supplementary files (Rummagene). Names were converted to human gene symbols, whatever the organism studied; row order is not kept.

Column: FSN3-14-e71343.nxml-TABLE_2-Gene_name
Genes (5): ACSL4 FTH1 GAPDH GPX4 HSPA6
